Paper: PMC11436645
Source: Rummagene, which extracts columns of genes from supplementary tables. Genes are given as human symbols even where the study used another organism, and not in the table's order.

Column: 41467_2024_52609_MOESM6_ESM.xlsx-Primer_sequences-Target_gene
Genes (75): STAB1 PMVK SCAP ABCA1 SREBF2 APOE AKR1D1 OSBPL1A ANKRA2 LCAT APOC3 SREBF1 INSIG1 APOL1 INSIG2 TM7SF2 SCARF1 OSBPL5 CXCL16 COLEC12 HMGCS2 PRKAA2 HMGCS1 SOAT1 ABCG1 APOL2 CETP MVK LDLR APOA4 HDLBP APOB NSDHL LDLRAP1 OLR1 SNX17 CNBP VLDLR ANGPTL3 MVD FDPS NCEH1 DHCR7 STAB2 PPARD NPC1L1 MBTPS1 DHCR24 LRP10 FDFT1 APOA2 ACAA2 APOD APOA1 PRKAA1 GAPDH STARD3 CYP7A1 LRP12 IDI1 PRKAG2 CEL CYP39A1 LRP6 HMGCR LRPAP1 CD36 TRERF1 LIPE NR0B2 CYB5R3 CYP7B1 CYP46A1 CYP51A1 SORL1

Column: 41467_2024_52609_MOESM19_ESM.xlsx-Fig_7a-Unnamed_3; 41467_2024_52609_MOESM19_ESM.xlsx-SI_Fig_19c-Unnamed_3; 41467_2024_52609_MOESM19_ESM.xlsx-SI_Fig_19d-Unnamed_3
Genes (14): ABCG1 PRKAA2 LRP6 ACAA2 HMGCS2 MVK APOA4 NCEH1 APOB STAB1 CETP MVD STAB2 ABCA1

Column: 41467_2024_52609_MOESM19_ESM.xlsx-SI_Fig_19a-Unnamed_3; 41467_2024_52609_MOESM19_ESM.xlsx-SI_Fig_19b-Unnamed_3
Genes (73): APOA4 NSDHL OSBPL5 INSIG1 CYP51A1 NPC1L1 CYP39A1 COLEC12 MVK TRERF1 OLR1 HMGCS1 LRP12 MBTPS1 PRKAG2 CXCL16 PRKAA1 APOC3 DHCR24 DHCR7 ABCG1 APOL2 LIPE STAB2 SOAT1 STAB1 HDLBP ABCA1 APOE SORL1 SREBF2 APOB LRP10 HMGCR CETP CYP7B1 AKR1D1 MVD SNX17 VLDLR TM7SF2 APOD SCAP ACAA2 FDFT1 APOL1 LRP6 LRPAP1 APOA1 INSIG2 SREBF1 ANKRA2 LDLR CYP46A1 NCEH1 LCAT HMGCS2 ANGPTL3 SCARF1 PRKAA2 PPARD CD36 OSBPL1A CEL LDLRAP1 PMVK IDI1 APOA2 CYP7A1 CYB5R3 FDPS STARD3 CNBP
